Paper: PMC12881585
Gene lists read by software from the paper's tables and supplementary files (Rummagene). Names were converted to human gene symbols, whatever the organism studied; row order is not kept.

Column: 42003_2026_9604_MOESM2_ESM.pdf-1-Unnamed_2
Genes (6): ATM, ATR, KEAP1, PARP1, RAD51, TP53
